Paper: PMC6216056
Gene lists read by software from the paper's tables and supplementary files (Rummagene). Names were converted to human gene symbols, whatever the organism studied; row order is not kept.

Column: ijmsv15p1466.nxml--Control
Caption: SDs of each group under a force of 50 N are shown in Tables **1**  Displacements of at 50 N of applied forceC1C2C3C4C5C6C7C8C9C10Mean (SD)
Genes (8): C9, C3, C12orf57, C7, C2, C6, C5, C4A
